Paper: PMC6277124
Source: Rummagene, which extracts columns of genes from supplementary tables. Genes are given as human symbols even where the study used another organism, and not in the table's order.

Column: ppat.1007459.s004.xlsx-Toma_et_al_genes-Gene
Caption: NMD-resistant “other genes” contained highly flexible regions downstream of the stop codon (Fig 7A, **S1 Dataset**)  3' UTR sequences of select viruses and human transcripts were extracted from GenBank.For each 3' UTR, the GC% content and minimum folding energy (MFE) of bases 16–90 was calculated. See Materials and Methods for details.(XLSX)  Click here for additional data file
Genes (5): CRIPT, PSMD5, TMED2, TRAM1, VAMP3
